Paper: PMC7934233 (part 1 of 5)
Gene lists read by software from the paper's tables and supplementary files (Rummagene). Names were converted to human gene symbols, whatever the organism studied; row order is not kept.

Column: 13059_2021_2293_MOESM9_ESM.xlsx-Fibroblast_Independent_eQTLs-gene
Caption: these loci for a given fibroblast type were independent (Fig. 3 and Additional file **9**)  Additional file 9: Table S8. eGenes with independent top eQTLs in different cell types
Genes (406): NAGPA, CRELD1, MTHFS, NDUFB1, ZNF532, PHF1, CERT1, CFAP97, NAPA, TK1, CCDC136, DACT3, CFLAR, BNC2, MAST4, BACE1, AGRN, GAS6, MCEE, SH3BP5, SYNGR2, KDM5B, POLR1D, TSPAN13, SVIP, IAH1, ARHGAP31, VHL, RRP12, LDLRAP1, SSRP1, ZNF528, SUGCT, TP53I11, SCARB1, RFLNB, INTS7, SBNO1, PABPN1, RBBP8, NAA50, FAM50B, PIK3R4, STARD9, NEU1, ALKBH1, ENOSF1, TGDS, DIP2B, PPP4R1, ISG20, PHF12, MAML1, ZFAND2A, NOMO1, NECAP1, CEP85L, REXO1, UBXN2B, INTS1, CMTM7, IDH3A, HMGB2, TUT4, HES6, IRF9, PPAT, EPHB2, IREB2, CTNNB1, FHL3, TWSG1, MIOS, STK39, PPP1R3D, COX19, PAX8, ERG28, TMEM185B, UBE2W, ZNF302, ACADSB, TBC1D9B, UPF2, BLZF1, TBC1D2, RAD51, STRN4, USP30, TSPAN31, ZNF701, SERPINF1, PXN, CPEB4, ZNF583, HDAC3, CTNS, GNL3, LUC7L, MMP1, AGO2, CHAF1A, PPOX, ANKRD52, TTC8, TUBB2A, AMN1, LENG9, TBCE, MIX23, HNRNPH1, RABL2B, ORC5, HADH, RORA, VRK3, TAPBP, GADD45A, MTG2, SH3BP4, HIF1AN, SYMPK, NUP50, TPGS1, PDE6D, SNPH, CAB39, UBTD1, SLC31A1, ACAD8, CCDC102A, PRKCI, PTGR1, CARS1, FGD4, DKK1, AK3, YJU2, PSMA4, RWDD4, USP31, CERK, CPEB2, CHERP, REEP4, SBNO2, TOB1, MICU2, DNAJC14, KMT5C, CROT, MKLN1, CBX4, ATXN7L1, MT2A, AFMID, RRM1, MOB3A, DEK, HPS4, GPSM3, NPEPL1, STRN, PNO1, DDA1, ZNF846, GMEB2, RNF166, COX4I1, SPSB2, NET1, ACER3, PPP2R2A, CSTB, NCBP2, ZNF264, PGAP6, MOCS3, PCBD1, FN3KRP, ZFP14, PHYKPL, JMJD6, ERCC2, NME7, OLFML1, POLR2J3, RNF145, SAC3D1, FOXN3, GEMIN6, KAZALD1, MICB, PDGFRL, TMEM259, KLHL36, OSGIN1, SERPINE1, METTL26, FSTL3, ZNF496, NUMBL, BNIP3, PEX6, CD151, IFT25, RGS4, KYAT3, ITGA6, ABHD12, GAN, VASP, ZXDC, UBE2O, BLTP3B, HIKESHI, FRA10AC1, TAF1C, PRSS23, POLH, YLPM1, ZNF587, DDX6, FAM43A, MYLIP, PPARG, HOOK2, ITGA7, PHLPP1, MLF2, CUL5, TMEM255B, SPAG9, PMM2, PSMG1, PRICKLE2, FOXJ2, TNC, PIGN, PAQR4, TSPO, SPAST, C12orf75, LDAH, DAGLB, POMZP3, CDCA7L, ADPRM, BABAM1, ARPC4, GRP, NDC80, WDR18, SPEG, SLC17A5, ATP8B1, RAB40C, WDR59, ZNF134, HACD2, HILPDA, FOXO3, NOP53, DDHD1, DNMBP, ARSK, IRS2, SYNE3, EAPP, POLR1H, ACTR6, ZDHHC4, CEP164, MEGF6, LRMDA, ALS2, SLC25A4, UBTD2, GFPT2, GLE1, MUTYH, TCFL5, RNH1, RAP2B, VPS9D1, PGM2L1, PMEPA1, PPP1R26, ZNF783, RUVBL2, MBTPS1, FOXK1, PPM1N, PSG5, ANK2, IER3, BRD2, CCDC61, PNMA1, MRPS2, INPP5A, RIPK3, SUCLG2, DNAJB6, DCP1A, TMEM116, PRP4K, BAK1, ZBTB14, TRAPPC13, BOD1, GSTM3, WDR81, EIF2B5, HSPA1B, TBL1XR1, CREB3L1, EVI5L, RFX1, SELENBP1, POLR2E, LMNA, NFIB, HADHA, CASP10, RCE1, RABEP1, C12orf57, IFIT5, TMEM67, ULBP2, STK24, CACNA2D1, NIPSNAP2, C1RL, TNKS, CUTA, RBBP5, CDC123, NUDT2, POLR2L, SLC23A2, CIT, COPE, CEP44, MVD, GBP3, ATOH8, GATD1, NF1, DERL2, DOCK5, AKR1C2, OPTN, PRKD2, EML1, POLD3, PPP3CC, CCZ1, PPCDC, SLC25A3, FAM162A, ERCC5, SGCA, L3HYPDH, MICU3, KLF4, RIMKLB, FXYD5, DYM, JOSD2, MTMR10, MFAP3, RPP38, LTBP1, PRR5, RDH13, RTF2, RAB21, SPATC1L, MED8, NCR3LG1, UPF3A, TRIM24, REV3L, CIB1, TSPAN9, ACP6, ATP13A3, MEMO1, TYMP, LY6K, UBE2K, COA1, C10orf88, NDUFS7, CEP120, ABHD8, TBC1D14, SLC38A12, PAK2, ZNHIT2, ATP6V1G2, NPR3, ZFAND5, C1GALT1

Column: 13059_2021_2293_MOESM9_ESM.xlsx-Fibroblast_iPSC_Independent_eQT-gene
Caption: these loci for a given fibroblast type were independent (Fig. 3 and Additional file **9**)  Additional file 9: Table S8. eGenes with independent top eQTLs in different cell types
Genes (10): VPS16, ATG9A, L3HYPDH, DNAJC15, LSM2, SPAST, HERC1, IFIT5, LEPROT, DNAAF9

Column: 13059_2021_2293_MOESM7_ESM.xlsx-iPSC_eQTLs-Gene
Caption: 46,103 eQTLs for 2958 genes (FDR < 0.1) across all cell types—45,503 eQTLs for 288**7**  Additional file 7: Table S6. Significant iPSC type eQTLs
Genes (79): SLC35F3, FGD6, SLC6A9, SNRPG, ZNF616, ZNF384, SNRPF, FIG4, B3GALT5, NDRG4, ERN1, TSPYL4, UBASH3B, IFFO1, TADA1, ATG9A, TAF4, VPS16, FIZ1, PDS5B, ZSCAN21, BOD1L1, STEAP2, RFX3, RAC2, CCN1, ITGA2, ZNF28, ZNF331, TUBB2A, LPAR3, KDM4C, TSGA10, PRKCA, CCDC142, SLC35G2, HERC1, SPAST, GYS1, NBL1, NCBP3, PROSER2, TMEM181, AK5, YAF2, DOK5, PPARD, ADAMTS1, RIPPLY3, PSMB7, PIP5K1A, PARP14, LEPROT, TBC1D24, HSD17B8, ZBTB26, DNAJC15, FBXO34, L3HYPDH, UGGT2, LSM2, CCNJ, TRAPPC11, SEMA6C, SNX11, NMNAT3, TUFT1, DGKH, CD79B, LZTS3, IFIT5, ABI1, DNAAF9, WDR27, KANK1, SDC3, KLK10, ZNF30, CD74

Column: 13059_2021_2293_MOESM7_ESM.xlsx-iPSC_eQTLs-ENSG_ID
Caption: 46,103 eQTLs for 2958 genes (FDR < 0.1) across all cell types—45,503 eQTLs for 288**7**  Additional file 7: Table S6. Significant iPSC type eQTLs
Genes (78): YAF2, LSM2, VPS16, DNAJC15, ZSCAN21, ABI1, RIPPLY3, KDM4C, ATG9A, SDC3, LEPROT, SLC35G2, LZTS3, ZNF30, TSGA10, ZNF384, SLC6A9, FIG4, LPAR3, PDS5B, PIP5K1A, CD79B, RFX3, DOK5, KANK1, NMNAT3, ZNF28, SNX11, NDRG4, ZNF331, RAC2, TRAPPC11, CCDC142, CD74, UGGT2, PROSER2, B3GALT5, HERC1, STEAP2, FGD6, TADA1, KLK10, TUFT1, SNRPG, TBC1D24, TAF4, AK5, FIZ1, SLC35F3, SPAST, DNAAF9, HSD17B8, TMEM181, FBXO34, IFFO1, PARP14, IFIT5, ZBTB26, PRKCA, TUBB2A, TSPYL4, ZNF616, PLPPR2, GYS1, UBASH3B, BOD1L1, WDR27, CCNJ, SEMA6C, PSMB7, ERN1, SNRPF, CCN1, L3HYPDH, DGKH, PPARD, ADAMTS1, ITGA2

Column: 13059_2021_2293_MOESM3_ESM.xlsx-Sheet1-TF
Caption: identify cell type-specific eQTLs in an unbiased manner, we generated scRNA-seq expression profiles of 8**3**  Additional file 3: Table S2. Top 50 transcription factors regulating iPSC cell types
Genes (65): ERF, BRF2, TEAD4, ZNF121, GTF3C2, CREB3L1, PBX3, RFXANK, SETDB1, STAT1, KLF16, CREM, KLF10, E2F1, ZNF91, SALL2, USF2, EP300, CREBL2, ZNF384, ZNF880, SIX5, GMEB2, SIN3A, JUN, STAT5B, KLF13, NR3C1, ZNF76, RARA, ELF2, HIC2, MXI1, MAX, ZFX, MNT, GABPA, ZBTB2, BMAL2, TCF12, SP1, POU2F1, UBP1, SP3, ZFP64, FOXO3, ATF2, TP53, CEBPG, E2F3, CTBP1, SP2, MGA, JUND, HMX2, POU3F1, STAT3, NPDC1, HMGB2, ATF4, MAZ, CREB3L2, PATZ1, PBX1, MYCN

Column: 13059_2021_2293_MOESM8_ESM.xlsx-Fibroblast_SIX5-TF
Caption: each of the 10 cell types. We identified a total of 46,103 eQTLs for 295**8**  Additional file 8: Table S7. Transcription factor binding motifs that are interrupted by eQTL SNPs
Genes (17): MEIS3, PBX3, SP3, RFX5, FOXO3, ARID3A, TFAP2C, E2F4, MAFB, TBP, ARNT, HOXA9, ZBED1, SIX5, IRF1, HOXB5, ZNF143

Column: 13059_2021_2293_MOESM8_ESM.xlsx-Fibroblast_SIX5-gene
Caption: each of the 10 cell types. We identified a total of 46,103 eQTLs for 295**8**  Additional file 8: Table S7. Transcription factor binding motifs that are interrupted by eQTL SNPs
Genes (184): C12orf75, NUDT14, PSG2, SOD2, FAHD1, CPNE1, PNPLA3, CYB5A, ARFRP1, CAVIN3, ELP1, MINDY3, ITPA, CIPC, TMEM255B, UROS, BRD3, DEK, MCOLN1, C11orf24, NUDT2, PFDN5, SRP72, TOMM7, PPIA, GLTP, RRP7A, ZFAND2A, DAGLB, ZNF593, RGS20, NT5C3B, CD151, GEMIN2, QSER1, HIGD2A, COQ7, RMI2, NOMO1, DNPH1, NDUFA12, LXN, ELP5, CMPK1, TMEM50A, INTS11, ANKRD28, CRYZ, AKR1C1, DBI, RNASEH2B, ZNF587, APOL2, CRISPLD2, LY6E, GPX7, MRPL21, POLR2L, ABHD8, PPM1M, ZNF506, MTFR1, JAM3, HIKESHI, JOSD2, SHLD1, ULBP2, HOOK2, PPIL2, COL8A1, CS, ERAP2, MRPL34, RAB8A, SRSF6, SESN1, LTBP1, STMP1, METTL27, MPV17L2, LIMK1, LYNX1, PIGP, PRKD2, PPP3R1, VIM, NFASC, ABL1, GPX8, UBE2O, CENPU, DMPK, SIGIRR, PHPT1, HMGB2, ZNF528, TAPBP, TIMM10, CTSB, PTGR1, GLYR1, MDC1, HILPDA, PLAAT3, SPATA20, TRIM47, COX7A2L, PHETA2, SEPTIN1, CCZ1, ELMO2, CAPRIN2, FBXW7, EBPL, NCOR2, FBXL8, SERPINE1, POGLUT1, PLRG1, KDELR2, EVA1A, SIRAL2, TCP1, PPAT, TSPAN13, NQO2, ETHE1, REXO1, ADAMTS2, UST, BAK1, ANAPC13, NANS, B4GALT5, ABI3BP, ZSWIM7, NDUFV3, ZNG1A, POLR3C, STRN, TBC1D9B, RPP25, PCBD2, CH25H, TMEM14B, DUSP1, SLC30A7, GSTT1, PSMB5, TRIM22, RNF20, SLC25A1, TOR3A, SAC3D1, PSG4, RCC1L, SPSB2, LY6K, CCDC106, MICA, LMNA, XRRA1, CPSF1, RAC1, SLAIN2, POMZP3, COQ8B, NDUFS5, OXTR, NT5E, ITGA5, SCRN2, TFDP2, CMBL, TRAPPC4, RCE1, KIAA1614, EIF5A, PROCR, DNAJC15, PARK7, GBP3, ZNF880, SUGCT

Column: 13059_2021_2293_MOESM8_ESM.xlsx-Fibroblast_HOXC6-gene
Caption: each of the 10 cell types. We identified a total of 46,103 eQTLs for 295**8**  Additional file 8: Table S7. Transcription factor binding motifs that are interrupted by eQTL SNPs
Genes (315): PEX6, ANKRD28, HIBADH, CDK5, HEBP2, CHURC1, C19orf53, RAB5B, MPHOSPH6, MRFAP1L1, GRK4, GTPBP8, AFDN, ITGB1, SACM1L, ATG13, STYXL1, ASF1B, GBP3, FN3KRP, ZSWIM7, CSRP1, CENPN, HSBP1L1, ZNG1B, SLC15A3, IDH3A, VEPH1, NUDT2, PUM3, TWSG1, CD151, CYB5A, NIPSNAP2, PLAAT3, DNAJC21, STXBP6, BTG3, PFDN5, C12orf57, TMEM126A, PDCD6IP, CRYZ, TOMM34, YBEY, IREB2, CAPZA1, SLC23A2, NUDT17, AGA, FDX1, VPS9D1, LY6E, RRP7A, BDKRB1, UPP1, ZFAND2A, TTC32, CHMP3, PXK, EXT2, VAMP1, ZNF880, NNMT, PPIL3, WDR81, DNAJB11, PLAU, PTGS2, HAUS2, STEAP1B, AGO2, YWHAE, LXN, DDX52, FOXF2, PCM1, SNAPC5, IMPACT, LIMCH1, MYL12B, SMC5, STX17, ME3, ZNF846, TOMM7, HRAS, UBE2B, JOSD2, TIMM22, ERGIC3, DGKZ, TAGLN, ATP13A3, UBE2I, RSL24D1, SLC25A1, PGAM1, RHBDL1, GALNT7, SLC66A3, SIRAL2, UQCRB, SPOCK1, FXYD5, ANKRD26, PLAC9, GABPA, GTF2H5, ECE1, ATXN7L1, OXTR, POP5, LEPROT, RAC1, NSA2, SCRN2, EFEMP1, TXNL4A, IP6K1, WDR59, PTN, PDCL3, B3GNT8, KHDC1, RABEP1, BSDC1, CCDC61, BHMT2, TMCO4, ERAP2, NOMO1, DNAJC15, HIBCH, SLF2, EIF5A, NAGLU, NANS, ETHE1, LRMDA, DDX59, GTPBP4, MRAS, RGS2, ZNF701, CCNK, NOL12, CYGB, CTBP1, COA1, COA8, HIKESHI, EDC3, GPR180, PRTFDC1, GLTP, GPX7, SNAPC1, TRAPPC2L, LRRC15, CENPU, ELP5, DYNLRB1, SEPTIN1, ACSL1, MZT2A, DHFR, RPP25, MICA, ACCS, KPNA2, TUBB2A, TBC1D13, TMEM50A, SERPINE1, PSG2, CCT8, UPF3A, SPG21, CFLAR, PIK3R4, ARL3, SMIM12, SERPINF1, RCC1L, FAM168A, EIF4A3, OSGIN1, KIAA0930, TSPAN3, HERC4, ORC5, ADAMTSL4, TOMM40L, CDH11, CCZ1, BRK1, TBCE, GSTT1, MRPL51, CTSB, CHPT1, TCTN1, SMDT1, ZNF148, HOXB2, EAPP, TIMM10, UROS, NIN, CC2D1B, PTGR1, GAS6, SMIM30, PIGP, NMRK1, MTAP, PGD, APOL2, ARL16, IKBIP, TEX30, POMZP3, COL8A1, GPX8, MFF, NDUFV3, SIGIRR, EMC8, CCNL2, SRP14, AKR1C2, PSG4, ATP23, CD9, SPATC1L, COX7A2L, SLIRP, CPNE1, LTBR, CACHD1, MRPL21, LYNX1, DARS1, POLD3, NQO2, PMEPA1, SUCLG2, LY6K, WDR18, NAPRT, STMP1, CAVIN3, LTBP1, CIRBP, OAS3, TRDMT1, COA6, RECK, ADI1, EDF1, LRRC2, DAPK2, FIS1, MIX23, TRAPPC4, DNPH1, DYNC2LI1, METTL27, SRSF6, TMEM255B, XRRA1, P4HA2, CCDC122, CNN3, MRPL39, SPSB2, CCDC32, JCAD, PARK7, METTL26, CDK10, PRICKLE2, NDUFS5, SPATA20, MANSC1, PSMB10, PAMR1, PLEC, SEC61A1, CNOT2, PSG5, PAK2, C12orf75, MRPL18, OLFML1, DAXX, SNAP29, ITPA, GSTM3, ABTB1, ATG10, H1-0, MORF4L1, TRMT5, IGSF8, NT5C3B, STRN4, APOBEC3G, MTHFS, CRADD, HDLBP, GALNT11, ZNF593, SCD5

Column: 13059_2021_2293_MOESM8_ESM.xlsx-Fibroblast_ATF1-gene
Caption: each of the 10 cell types. We identified a total of 46,103 eQTLs for 295**8**  Additional file 8: Table S7. Transcription factor binding motifs that are interrupted by eQTL SNPs
Genes (557): MATR3, EID1, YPEL2, ADO, FCGRT, COX4I1, ACP6, LYRM4, SNX29, UBL3, LHFPL2, UPF2, C2orf42, GAA, HACL2, TXNRD1, TRAPPC4, CARS1, UBALD2, TIMM10B, LARP6, MT1M, CEP170B, PIK3R4, CD151, SUCLG2, RANGAP1, SLC38A12, GSDMD, THBS3, RNASEL, ANKRD28, SLC11A2, MT2A, KMT5C, HELZ, AGA, PGM1, PITPNM1, GPX8, FAAP24, MELTF, CCZ1, DCTN3, TFRC, PPIA, PHC2, FAHD1, RBL2, RAC1, CSTB, ZNF506, TRAPPC13, BLTP1, MED8, NCOR1, C19orf53, GSTO1, UROS, IFI27L1, POLR2L, SLC25A3, ZNF398, DTX3, CREB5, MRPS34, BRK1, SSC5D, CTSB, MCRIP2, TEPSIN, PSG4, NDUFS6, PEX6, RECK, RNF130, METTL27, LY6E, ATRAID, CLIC3, CFLAR, HLTF, SYMPK, CCT8, SKI, EXT1, MRS2, TSPAN31, NAPRT, ZNF880, C12orf75, LCA5, ARHGAP19, LEPROT, MRPL18, WDR18, ZC3H8, ARSK, B4GALT7, THAP5, GANAB, NFX1, DCTN2, PSG5, SCAMP4, ADCY9, ALKBH1, NUP85, PSG2, PGAP6, FRMD6, LCMT1, IST1, PDK2, COA1, DDX51, MOB3A, NET1, GSTT1, AHI1, NGLY1, ANKRD9, REPIN1, PIKFYVE, XPA, OSCP1, GSDME, CCT4, VPS39, ABRACL, DDOST, ACADVL, PPM1B, ZNF76, ACAP2, TPRG1L, TWSG1, ENPP2, URM1, TAPBPL, UBTD2, MMP1, PHGDH, ZCCHC14, HSP90AA1, APOL3, AAAS, LPIN1, TREX1, IL20RB, RPP25, ZXDC, NDUFV3, NDUFA12, POSTN, HIF1AN, REV3L, SLC25A1, NDUFA9, IAH1, SPSB2, TMEM50A, ARHGAP1, UNKL, THAP4, PPA1, REXO4, IDH3A, PM20D2, ITGB3BP, ZDHHC21, YWHAE, STK24, LTBP2, TULP3, SH3BP4, KRT19, METTL26, IRS2, MGARP, LDAH, HOOK2, SRSF6, GLTP, RRP8, ATP9B, TTF2, XRRA1, PABPN1, SUGCT, BTD, HMOX2, SURF1, RAP1GDS1, GBP3, ELP5, SRD5A3, WDR24, HSPBP1, COL8A1, KCTD2, ETHE1, LIAT1, ERC1, SNAP29, VPS16, MACF1, PPAT, FYN, ARL16, STARD9, MIPEP, MRPL44, TOR3A, ZSCAN30, ZNF12, E2F4, POLD3, FAM53B, TUBB, PPIL3, ZNF496, RNASET2, LRRC34, RSU1, PDCD5, TRA2A, NMRK1, HM13, AGRN, NSA2, NQO2, OXTR, PLPP2, NR1D2, PFDN5, PPCDC, PMEPA1, NR2F6, PPM1N, PALLD, RNH1, STXBP6, EDF1, PHLPP1, LRPPRC, CD9, ABCC5, SNX25, ZNF354A, CEP78, MCEE, KYAT3, FAM43A, ZCWPW1, SMAD9, TMEM160, IRX3, SRP14, GADD45A, PTGR1, ARHGEF17, HADHA, SH3BP5, SIRAL2, CYB5A, CAB39L, MIDN, KIAA0586, PHF20L1, NUDT4, NCR3LG1, FKBP8, HSBP1L1, GPX7, PSD3, ADPGK, PIGM, SEPTIN1, DAPK2, MRPL54, BICRAL, NINJ2, TMEM126B, TUFM, COX7A2L, KDELR1, ITPA, WDR20, STAT6, TMEM67, LXN, CAB39, PDCD2L, SPSB1, RRAGC, QTRT2, TXNL4A, EIF4B, TFPI2, C10orf88, CIT, LRWD1, NUCKS1, C1GALT1, LETM1, PGD, PRR13, TUT4, RANBP3, PARK7, DCP1A, PAX8, POLR3A, HPS4, MKX, APOL2, SPAST, LMBRD2, LYNX1, DAXX, SBDS, OPTN, ANAPC13, GLE1, UBE2K, PLAAT3, PDGFRB, EIF5A, DMTF1, FGD4, RIMKLB, SPATA20, MBTPS1, VASP, OXA1L, STXBP1, ARL3, CEP57, FMN2, POMZP3, RLF, RRP12, SEC22A, PLEKHM1, CTSD, STMP1, ERAP2, TTC32, SUPT3H, ATP5MC3, TSPAN9, SIGIRR, SMDT1, NDUFV2, HARBI1, GJC1, MTX3, CBX4, ADA, ETV1, EXOC4, SERINC2, NAXE, BCAS2, GABPB1, FXN, MTA3, TP53I11, NDC80, PYROXD2, SRRM1, SELENOH, TMEM185B, TMCO1, SEPTIN9, YBEY, ERGIC3, DOCK5, GMEB2, RREB1, IFT140, FSD1, CSNK2B, ZNF581, GSTM3, REEP5, NDUFB1, CDC42, CCDC122, ZNF587, MEOX2, USP34, DRAM2, NT5C3B, GTF2H5, SRR, TRPM7, GREM1, TMEM60, POLR1D, CLPP, FKBP15, TUBB2A, PPP4R1, LTBP1, TIMM10, MLF2, OLA1, SPRYD3, RNASEH2A, FAM50B, DMAC1, TRIP12, ATN1, NTF3, ZSWIM7, BNIP3, TPGS1, RRP7A, CYBA, LRRFIP1, RORA, MRC2, POLR1H, ZMYND8, LY6K, PPDPF, ZNF846, ANKRD52, SLC17A5, CDR2, NDUFS5, NPDC1, RCC1L, CAVIN3, QPCT, RHOD, SGCA, NANS, HNRNPH1, VPS26B, DYNLL2, CPNE1, TOX4, PPM1G, PEX19, CNN3, PHAX, ACSF3, AKAP10, MARK3, CRYZ, ICE1, FTO, HES6, EFNB2, MIMS2, LRRC15, SFT2D1, UGCG, MICB, NUDT2, PHF21A, AFAP1, KIF2A, RIMOC1, AADAT, TGFBR3L, SPCS2, ENOSF1, SNX2, COL8A2, TMUB2, RGCC, TCEA3, PIGP, GAN, AMBRA1, DNAL1, EFS, CHERP, YJU2, MED21, SFT2D2, IER3, NPRL3, MED20, RAB40C, TOMM7, TANGO2, KLF6, POLR2J3, COA6, SERPINF1, EFEMP1, SBF1, TSPO, PGM2L1, DMWD, PPT1, FAAP20, KIF16B, KPNA5, IRF9, FAP, NUDT9, TCN2, TBC1D2, FEM1C, SLC35B4, NUDT3, PIH1D1, RWDD4, KMT2B, KDELR2, KLHDC9, TRIM33, TMEM255B, C11orf24, PODXL, ARPC3, MGAT4B, KLHL36, CASC3, SPATC1L, ZCCHC3, PPARG, FBXO11, SLC66A3, TMEM204, SMC4, IPO9, DCUN1D3, ZNG1B, GIPC1, POLR2E, GRAMD2B, PPP4R3A, ABHD12, CTDNEP1, PGAM1, EPS15L1, GEMIN6, PRKD2, ZBTB1, DNAJC15, PHF12, MICA, PHPT1, MTG2, DERL2, SMIM13, ANKH, NDUFA10, NECAP1, LRRC75B

Column: 13059_2021_2293_MOESM8_ESM.xlsx-Fibroblast_TEAD2-TF
Caption: each of the 10 cell types. We identified a total of 46,103 eQTLs for 295**8**  Additional file 8: Table S7. Transcription factor binding motifs that are interrupted by eQTL SNPs
Genes (6): TEAD2, KLF13, ATF3, MAF, EGR3, EGR1

Column: 13059_2021_2293_MOESM8_ESM.xlsx-Fibroblast_TEAD2-gene
Caption: each of the 10 cell types. We identified a total of 46,103 eQTLs for 295**8**  Additional file 8: Table S7. Transcription factor binding motifs that are interrupted by eQTL SNPs
Genes (205): NDUFB7, ENOSF1, HMGB2, PPP2R5D, PSG4, GLG1, CSTF3, ZNF592, KDELR2, PAAF1, NIPAL3, ELP5, CHID1, ERCC5, IFT74, NDFIP2, TMEM255B, MTMR10, BAG1, TOMM7, STRN, CYBA, ABHD17B, EEF2, NDUFV3, SGSH, CBX4, GPC6, NMT2, SIAE, POLH, CAPG, LY6E, TAF1B, AMN1, ASAP2, ADCY3, HILPDA, LRRC15, EIF2B5, GCNT1, FRMD8, INO80D, GSTT1, MAGI3, PFDN5, MRPS27, ZNF587, CCDC97, TEX264, PM20D2, NIFK, PSG2, ACP5, ZNF577, DPP8, EHBP1L1, HRH1, ANAPC13, EED, ZNF880, TIMM10, CLIC3, SPC25, PYCR3, EIF5A, CHMP2A, PPP1R3D, MYO1F, AFF1, CTSB, PTPA, SLC25A1, HUS1, DNAAF11, CNN3, PHF10, CFAP97, C12orf75, NHP2, YWHAG, TMEM80, C16orf46, ZNF654, CYTH1, MLF2, BNC2, MARK4, GET1, CCT8, STEAP1B, NOMO1, PHYKPL, LEPROT, TTC39C, MACROH2A2, ACIN1, MT1X, CPNE1, PLBD2, PTN, HNRNPUL1, SLC7A8, PLAAT3, UBFD1, PPP3CC, ADAT1, LY6G5C, KHSRP, MYH9, SLC16A4, BCL2L13, HAUS8, GREM1, GBP3, AARSD1, TNS3, TNS2, GPR153, ATMIN, EFCAB14, COA6, THAP6, GPX7, ABITRAM, KMT5C, TFDP1, PGAM1, GSTM3, CEP162, FOXK1, GADD45A, SEMA3A, SIRAL2, COMP, PGD, BAK1, U2AF1, DET1, RAD51, ZDHHC17, PSMG1, CDC42, LUC7L, BICRA, SUGCT, MOCS3, NSA2, RRM2, NUDCD3, TAPT1, MFSD6, RRS1, PABPC4, CFD, FIBCD1, NQO2, TMEM33, C20orf96, LIAT1, PARN, POLR2J3, BOK, ARHGDIB, TMEM185B, HPF1, AGO2, ZNF528, RNF126, ZSWIM9, RNF167, IL15, SYMPK, CLPB, CRIPT, METTL27, DDHD1, CIT, NT5C3B, EIPR1, ZDHHC4, ITPA, ANKRD28, MAST4, PRRT3, POSTN, PMM2, SMARCAL1, MICA, ERAP2, CMTM7, TEAD1, TALDO1, PPP1R26, CPE, HOMER3, PARP10, SH3D19, BBS9, HMBOX1, OBSL1, LXN, NUDT2, SLC49A3, CHAF1A

Column: 13059_2021_2293_MOESM8_ESM.xlsx-Fibroblast_KLF10-gene
Caption: each of the 10 cell types. We identified a total of 46,103 eQTLs for 295**8**  Additional file 8: Table S7. Transcription factor binding motifs that are interrupted by eQTL SNPs
Genes (16): SYNE3, ZFAND5, PFDN5, DHX38, HSBP1, ZZEF1, SNAP29, ANAPC13, KCTD5, SIRT3, TXNL4B, PSG4, TMEM53, COL8A1, PPOX, NSRP1

Column: 13059_2021_2293_MOESM8_ESM.xlsx-Fibroblast_RXRB-TF
Caption: each of the 10 cell types. We identified a total of 46,103 eQTLs for 295**8**  Additional file 8: Table S7. Transcription factor binding motifs that are interrupted by eQTL SNPs
Genes (15): VDR, MAFG, MXI1, DDIT3, THRA, RXRB, POU2F1, NR2F2, ID4, PBX1, ATF2, NFE2L1, RXRA, NFE2L2, RELA

Column: 13059_2021_2293_MOESM8_ESM.xlsx-Fibroblast_RXRB-gene
Caption: each of the 10 cell types. We identified a total of 46,103 eQTLs for 295**8**  Additional file 8: Table S7. Transcription factor binding motifs that are interrupted by eQTL SNPs
Genes (153): MTRR, CAVIN3, NAV3, NDUFS7, ZNF264, RNF38, TAPBP, MEF2A, YEATS4, KDELR2, ZNF283, ZBTB14, SHLD2, PTPRN, FARP1, FOXN3, AIMP2, TPGS1, NPEPL1, CEP85L, NIBAN1, RIC8B, ACADSB, ANAPC16, GFPT2, SSRP1, RAD51, NCOA2, VIPAS39, PSG4, ZC3H4, MT2A, TMEM186, TADA2B, NAGA, MEGF6, PPARG, MLYCD, PSAT1, ZEB2, INTS1, FAM50B, C14orf93, ROR1, LUC7L, LRIG1, IFIT5, TTC23, CHD6, WDR18, WDR43, SSR2, DACT3, DDHD2, SPECC1L, PHF1, ITPRIP, CENATAC, GSTT1, RASSF8, EIF4E3, CCDC61, THSD1, RABEPK, XPNPEP3, TMEM116, DIP2B, PELI3, HAUS4, CD151, LCORL, USP7, PIGX, AGAP3, STK10, MYEOV, SP1, INPP5A, EIF5A, ANLN, MUC12, RIOK1, ULK3, ZNF280D, CIT, RNF168, TK1, IL11RA, YJU2, NR1D1, MAP4K3, ELP5, MAP2K7, ZNF836, STXBP6, ADAMTSL5, APOC1, PSMA4, WDR37, ZNF701, SLC31A1, SELENBP1, DDIT4L, ARL6IP6, GRP, C8orf82, TP53I11, TYW1, CAPN7, CMTR1, POLR2E, C8orf48, JOSD1, ACP2, CDH2, FAS, PRRC2A, BNC2, CNOT6L, LDAH, ZNF583, ZNF322, LTBP1, TCF19, CDC123, MDN1, ZNF618, UNC5B, ATG16L1, ZNF181, ZNF32, DR1, PTGIR, POLH, PIGN, DNAJA1, PHLPP1, CDK11A, CROT, C1RL, PCED1A, RIPK3, SYNGR2, PRSS23, NGF, UBTD1, ARHGAP31, AK3, COG2, TM2D2, BDH2, ZNF493, ABHD2

Column: 13059_2021_2293_MOESM8_ESM.xlsx-iPSC_HIC2-TF
Caption: each of the 10 cell types. We identified a total of 46,103 eQTLs for 295**8**  Additional file 8: Table S7. Transcription factor binding motifs that are interrupted by eQTL SNPs
Genes (11): TEAD4, MAX, SETDB1, CREB3L1, E2F1, EP300, ZFX, TCF12, SP1, GMEB2, PBX1

Column: 13059_2021_2293_MOESM8_ESM.xlsx-iPSC_HIC2-gene
Caption: each of the 10 cell types. We identified a total of 46,103 eQTLs for 295**8**  Additional file 8: Table S7. Transcription factor binding motifs that are interrupted by eQTL SNPs
Genes (8): FGD6, ZNF30, RAC2, NCBP3, SLC6A9, SLC35F3, SNX11, SPAST

Column: 13059_2021_2293_MOESM8_ESM.xlsx-iPSC_CEBPG-TF
Caption: each of the 10 cell types. We identified a total of 46,103 eQTLs for 295**8**  Additional file 8: Table S7. Transcription factor binding motifs that are interrupted by eQTL SNPs
Genes (5): CEBPG, TP53, SIN3A, SP3, MXI1

Column: 13059_2021_2293_MOESM8_ESM.xlsx-iPSC_CEBPG-gene
Caption: each of the 10 cell types. We identified a total of 46,103 eQTLs for 295**8**  Additional file 8: Table S7. Transcription factor binding motifs that are interrupted by eQTL SNPs
Genes (5): DOK5, WDR27, NDRG4, BOD1L1, ABI1

Column: 13059_2021_2293_MOESM2_ESM.xlsx-Sheet1-TF
Caption: individual donors, pool batches and cell cycle states (Additional file 1: Figure S1 and S**2**)  Additional file 2: Table S1. Top 50 transcription factors regulating fibroblast cell types
Genes (70): RELA, DDIT3, HOXB5, HDAC2, ZNF76, TEAD2, ATF2, TFAP2C, NFE2L2, RXRB, STAT5B, CEBPG, SMAD9, KLF10, VDR, NFE2L1, RFX5, NR2F2, ELK3, NFYC, FOXN3, IRF1, RFXANK, BACH1, BCLAF1, REST, NFATC3, ZNF358, ETS2, ATF3, MLXIP, KDM5A, EGR1, KLF3, ATF1, POU2F1, MAFG, PBX1, PBX3, ARID3A, FOXO3, CREM, ZNF143, ATF7, ZBED1, HOXA9, RXRA, ATF6, ELK1, HSF1, FOSB, SIX5, MAFB, MXI1, RBBP5, ID4, MEIS3, SP3, EGR3, KLF13, MAF, CREB3L2, POLE3, HOXC6, E2F4, TFDP2, THRA, TBP, ARNT, DBP
